Source: Rummagene, which extracts columns of genes from supplementary tables. Genes are given as human symbols even where the study used another organism, and not in the table's order.

Genes (5): GBP1, GBP2, GBP4, GBP5, GBP7
Column: Table_2.xlsx-Folha1-Unnamed_3

Paper: PMC10859415
